Paper: PMC12084414
Gene lists read by software from the paper's tables and supplementary files (Rummagene). Names were converted to human gene symbols, whatever the organism studied; row order is not kept.

Column: mmc1.docx-2-4E-BP1
Genes (53): AXIN1, CD8A, TSLP, CCL3, HGF, TNFRSF11B, CXCL6, CCL8, IL10RA, TNFSF14, FGF19, IL7, CD5, CSF1, IL10, IL17A, CX3CL1, IL18, SULT1A1, IL12B, CXCL8, IL6, CST5, ADA, GDNF, CXCL11, CASP8, LIFR, CCL20, CD6, IL17C, CCL11, DNER, CD244, IFNG, CCL23, CCL28, CD40, CCL19, S100A12, CXCL9, TNF, CCL4, CXCL1, KITLG, SOD2, CCL2, CXCL5, SORT1, CXCL10, CDCP1, CCL25, IL10RB
